Paper: PMC4224499
Source: Rummagene, which extracts columns of genes from supplementary tables. Genes are given as human symbols even where the study used another organism, and not in the table's order.

Column: pone.0112457.pdf-4-Unnamed_1
Genes (25): NID1 RSPO2 NCAN BGN WNT4 LAMC3 SDCBP LAMC2 SDC4 VCAN NID2 WNT2 WNT7B ACAN SDC3 SDC2 SDC1 SULF1 TNC SPARC SFRP4 DCN HSPG2 LUM SDCBP2
